Gene lists read by software from the paper's tables and supplementary files (Rummagene). Names were converted to human gene symbols, whatever the organism studied; row order is not kept.

Genes (2220): AARS1, AARS2, ABAT, ABCA12, ABCA5, ABCB1, ABCB10, ABCB4, ABCC1, ABHD17C, ABHD2, ABHD5, ABI3BP, ABR, ABRAXAS1, ABTB2, ACACB, ACAD8, ACBD7, ACE, ACHE, ACKR3, ACP5, ACSF2, ACSL6, ACSM3, ACSM4, ACTL6B, ACTL8, ACTN2, ACVR1B, ACVR2B, ACVRL1, ADA2, ADAM23, ADAM32, ADAMTS1, ADAMTS13, ADAMTS15, ADAMTS16, ADAMTS17, ADAMTS19, ADAMTS2, ADAMTS4, ADAMTS7, ADAMTS9, ADAMTSL2, ADAMTSL3, ADARB2, ADCK2, ADCY1, ADCY6, ADCYAP1, ADD2, ADD3, ADGRA2, ADGRE5, ADGRG1, ADGRG2, ADGRG5, ADGRL3, ADI1, ADM, ADM2, ADORA1, ADORA2A, ADPRHL1, ADRA2A, ADRB2, AEBP1, AFAP1, AFAP1L1, AGA, AGAP1, AGAP2, AGAP4, AGL, AGMAT, AGPAT2, AGT, AHNAK, AIFM3, AIG1, AJUBA, AK6, AK7, AKAIN1, AKAP12, AKAP3, AKR1C1, AKR1C2, AKR1C3, AKR1C4, AKR1E2, AKR7A3, ALCAM, ALDH1L1, ALK, ALS2CL, AMACR, AMER3, AMH, AMHR2, AMN, AMOT, AMOTL2, AMPD3, ANGPT2, ANGPTL2, ANK3, ANKEF1, ANKMY1, ANPEP, ANTXR1, AOX1, AP1M2, AP3B2, APBA1, APLN, APLNR, APOBEC3B, APOBEC3G, APOL2, AQP2, AQP5, AQP6, ARG2, ARHGAP10, ARHGAP18, ARHGAP21, ARHGAP24, ARHGAP32, ARHGAP36, ARHGAP8, ARHGDIB, ARHGEF10L, ARHGEF17, ARHGEF19, ARHGEF2, ARHGEF25, ARHGEF3, ARHGEF4, ARHGEF6, ARID3B, ARL15, ARL4C, ARMC12, ARMC6, ARNT2, ARRDC2, ARRDC3, ARSD, ARSJ, ART4, ARV1, ASAP2, ASAP3, ASCL1, ASPDH, ASPHD2, ATF3, ATF5, ATG16L2, ATL3, ATOSB, ATP1B1, ATP2B3, ATP2B4, ATP6V1G2, ATP9A, ATPSCKMT, AUNIP, AXIN2, AXL, AZGP1, B3GALT2, B3GALT5, B3GAT1, B3GAT3, B3GLCT, B3GNT5, B3GNT7, B4GALNT3, B4GALT6, BAALC, BACH1, BACH2, BAIAP2, BATF3, BBS12, BCAS1, BCHE, BCL2L10, BCL2L11, BCL2L12, BCL2L14, BCL6, BCL6B, BCL7A, BCORL1, BDH1, BDH2, BDKRB2, BEGAIN, BEND4, BGN, BHLHE40, BLK, BMERB1, BMF, BMP7, BMP8B, BMPR1B, BMX, BOC, BOK, BOLA2, BRCC3, BRME1, BRSK2, BSG, BST2, BTBD1, BTBD17, BTBD19, BTBD6, BTG3, BTN2A2, BTN3A3, C11orf87, C12orf60, C14orf39, C16orf86, C1QL1, C1QTNF5, C1R, C1orf226, C21orf91, C2CD2, C2CD4A, C3orf18, C5, C6orf120, C6orf132, C7, C8orf82, C9orf85, CA10, CA12, CA9, CAAP1, CABP1, CABP7, CABYR, CACFD1, CACHD1, CACNA1C, CACNA1G, CACNA2D2, CACNG2, CACNG4, CACNG5, CADM1, CADM2, CALCRL, CALHM6, CALML4, CALY, CAMK2A, CAMK2N1, CAPS2, CARMIL1, CARS2, CASKIN1, CASP10, CASP4, CASP6, CASTOR1, CASZ1, CBFA2T2, CBLB, CBR3, CCBE1, CCDC102B, CCDC149, CCDC15, CCDC180, CCDC181, CCDC183, CCDC184, CCDC3, CCDC33, CCDC71L, CCDC81, CCDC88C, CCND1, CCNG2, CCSAP, CCSER1, CD101, CD200, CD200R1, CD226, CD276, CD4, CD40, CD44, CD55, CD58, CD68, CD72, CD74, CD79B, CD9, CD99, CDC14A, CDC14B, CDC42EP1, CDC50A, CDCA7L, CDH10, CDH11, CDH12, CDH7, CDHR3, CDK10, CDK6, CDK9, CDKAL1, CDKN2A, CDKN2B, CDKN2C, CDNF, CDRT4, CEMIP2, CENPK, CENPO, CEP170B, CEP295NL, CERS1, CERS3, CERT1, CFAP300, CFAP46, CFAP65, CFAP77, CFH, CGB2, CGN, CGNL1, CHAC1, CHAC2, CHADL, CHAMP1, CHAT, CHGB, CHMP5, CHODL, CHRM1, CHRM2, CHRM3, CHRNA2, CHST1, CHST11, CHST15, CHST2, CHST7, CHST8, CISD1, CKAP2L, CLCN3, CLCN4, CLCN5, CLCNKA, CLDND1, CLEC4A, CLGN, CLIP3, CLMB, CLMN, CLMP, CLSTN3, CLVS1, CLXN, CMBL, CMC4, CMKLR1, CMKLR2, CMPK2, CMTM3, CMTM4, CMTM7, CMTM8, CNGB1, CNIH2, CNKSR3, CNN3, CNNM1, CNTN2, CNTN4, CNTNAP2, CNTNAP3, CNTNAP5, COBLL1, COCH, COL13A1, COL19A1, COL1A1, COL21A1, COL27A1, COL2A1, COL6A6, COLEC12, COLQ, COPZ2, CORO2B, CORO6, COTL1, COX17, COX4I2, CPE, CPEB1, CPED1, CPLX1, CPNE4, CPNE7, CPOX, CPT1C, CPVL, CRABP1, CRABP2, CRACR2A, CRB2, CREG1, CRH, CRISPLD1, CRISPLD2, CRMP1, CRYAB, CRYBA2, CRYGD, CRYL1, CSAD, CSRP1, CSRP2, CTDSPL, CTSH, CTSK, CX3CL1, CXADR, CXCL12, CXCR4, CXXC4, CXorf38, CYB561, CYB561D2, CYB5R2, CYBB, CYFIP2, CYP27A1, CYP4V2, CYP7B1, CYRIB, CYSLTR2, DAB2IP, DAGLA, DBH, DBNDD2, DCAF10, DCHS1, DCLK1, DCN, DCP1B, DDHD2, DDIT4, DDO, DDR1, DDX25, DDX31, DEF8, DEFB1, DENND2A, DEPDC1, DEPTOR, DERA, DGKB, DGKG, DGKH, DGKI, DHRS2, DIP2A, DIPK1B, DIPK2A, DKK1, DKK3, DLG2, DLGAP4, DLK1, DLL3, DMD, DMTN, DNAH10, DNAI1, DNAJA4, DNAJB5, DNAJB8, DNAJC18, DNAJC22, DNAJC6, DNALI1, DNASE1L3, DOC2B, DOCK1, DOCK11, DOCK4, DOCK5, DOCK9, DOK1, DOK4, DOP1B, DPF3, DPP6, DPT, DPYS, DPYSL3, DRC1, DRC5, DRD2, DRGX, DSC3, DSE, DTNA, DTWD2, DTX1, DTX3L, DTX4, DUS2, DUSP10, DUSP19, DUSP22, DYNC1I1, DYNC2H1, DYNLT3, DYRK4, E2F2, EBF1, EBF4, ECI2, ECM1, EDIL3, EEIG2, EFCAB10, EFHC2, EFNA3, EFNB2, EGFL7, EGFLAM, EHBP1L1, ELAPOR1, ELAPOR2, ELAVL2, ELAVL4, ELF1, ELFN1, ELMO1, ELN, EMILIN1, EML1, EMP1, EMP2, EMP3, ENC1, ENOX1, ENOX2, ENPP2, ENTPD3, EPAS1, EPB41L1, EPB41L3, EPB41L4B, EPB41L5, EPCAM, EPHA2, EPHA6, EPHB1, EPHB2, EPHX1, ERBB4, ERC1, ERRFI1, ERVMER34-1, ESAM, ESYT3, ETNK2, ETS2, ETV1, EVA1B, EVA1C, EVI5L, EVPL, EXD3, EXOC6B, EXPH5, EYA4, EZR, F10, F3, FAAH, FABP6, FAIM, FAIM2, FAM107B, FAM110D, FAM114A1, FAM117A, FAM124A, FAM124B, FAM13C, FAM149A, FAM163B, FAM169A, FAM171A1, FAM181B, FAM221A, FAM227A, FAM228B, FAM229B, FAM234B, FAM47E-STBD1, FAM50B, FAM78A, FAM78B, FAM81A, FAM89A, FAR2, FAT1, FAT3, FAT4, FAXDC2, FBLN1, FBLN2, FBN1, FBXL13, FBXL7, FBXO10, FBXO32, FBXO36, FBXO4, FCHO1, FCHSD1, FCN2, FCSK, FEM1A, FES, FEV, FFAR2, FGD1, FGD4, FGD5, FGF1, FGF11, FGF13, FGF19, FGF2, FGFBP3, FGFR1, FGFR1OP2, FGFR4, FGFRL1, FGL1, FHAD1, FHIP2B, FHIT, FHL2, FIGN, FILIP1L, FKBP1B, FLNB, FLNC, FLRT2, FLRT3, FLT1, FLT4, FMN2, FMNL1, FMNL2, FMOD, FN1, FNDC10, FNDC5, FOXC1, FOXD1, FOXD4, FOXL1, FOXN4, FOXO4, FRAS1, FREM1, FRMD4A, FRMD4B, FRZB, FSD1, FSHR, FSTL1, FSTL4, FUCA1, FUT9, FXYD5, FYCO1, FZD1, FZD7, GAB2, GAB3, GABARAPL1, GABRA1, GABRA4, GABRB1, GABRG2, GAD1, GADD45A, GADD45G, GAL3ST3, GALC, GALK1, GALNT10, GALNT13, GALNT16, GALNT18, GALNT6, GALNT7, GALNTL6, GALR1, GALT, GARIN1A, GATA2, GBA2, GBE1, GBGT1, GBP2, GCA, GCH1, GDF15, GDNF, GEM, GEMIN8, GFAP, GFOD1, GFRA2, GFRA3, GFUS, GHDC, GJC3, GJD2, GKAP1, GLB1L2, GLDC, GLDN, GLIPR2, GLIS3, GLRX2, GMDS, GNA11, GNAI1, GNAQ, GNB3, GNG11, GNG3, GNPTAB, GOLGA2, GOLGA7B, GOLGA8B, GOLT1B, GPAT3, GPC1, GPC2, GPC3, GPC5, GPD1L, GPD2, GPM6B, GPR107, GPR137B, GPR155, GPR156, GPR160, GPR161, GPR171, GPR22, GPR37, GPR85, GPRC5B, GPRC5C, GPRIN2, GPT2, GREB1, GRIA2, GRIA4, GRIK3, GRIK5, GRIN1, GRM7, GSDMB, GSDMD, GSN, GUCA1A, GUCY1B1, GVQW3, GXYLT2, H1-0, H2AJ, H4C16, HACD2, HAND1, HAND2, HAPLN1, HAPLN3, HBQ1, HCN1, HCN2, HDIP1, HEATR4, HEG1, HELB, HEMK2, HERPUD1, HES6, HES7, HEY1, HGF, HID1, HIF3A, HIGD1C, HIPK2, HIVEP2, HIVEP3, HK2, HLF, HMBOX1, HMCN2, HMGCLL1, HOGA1, HOMER1, HOXA3, HOXA5, HOXA6, HOXC11, HOXC13, HOXD11, HOXD4, HPDL, HRK, HS3ST3A1, HS3ST5, HS6ST3, HSBP1L1, HSD17B14, HSD17B3, HSPA1A, HSPA2, HSPB8, HSPG2, HTN1, HTN3, HTR1E, HTR2B, HTR3A, HTR3B, HTRA1, HVCN1, HYAL3, HYCC1, HYKK, HYLS1, IAH1, ICAM2, ID1, IER3, IFI16, IFI30, IFI35, IFT74, IGDCC4, IGF2, IGF2BP1, IGFBP3, IGFBP4, IGFBP5, IGFBP7, IGFBPL1, IGLON5, IGSF1, IGSF9, IGSF9B, IKZF2, IL10RA, IL12A, IL13RA2, IL17RD, IL1R1, IL20RA, IL2RB, IL34, IL6R, IMPA2, INAFM1, INHA, INHBA, INKA2, INPP5J, INSM1, INSR, IPMK, IQGAP1, IQGAP3, IQSEC2, IQSEC3, IRAG1, IRF5, IRF9, IRX6, ISG15, ISL2, IST1, ISYNA1, ITGA1, ITGA11, ITGA2B, ITGA3, ITGA5, ITGA6, ITGB3, ITIH4, ITPR3, ITPRIPL2, JADE2, JAG2, JAK2, JAKMIP1, JAKMIP3, JAM2, JAZF1, JDP2, JPH3, KALRN, KANK2, KATNAL1, KATNAL2, KAZN, KCNA2, KCNA3, KCNC3, KCNC4, KCND3, KCNG1, KCNG3, KCNH1, KCNH2, KCNH5, KCNJ12, KCNJ14, KCNJ8, KCNK1, KCNK10, KCNK12, KCNK3, KCNK7, KCNMB3, KCNN4, KCNQ2, KCNQ5, KCNT1, KCNV2, KCTD1, KCTD12, KDM4C, KDM5B, KEAP1, KHK, KIAA0040, KIAA0825, KICS2, KIF1A, KIF27, KIF3C, KIF4A, KIRREL1, KIRREL2, KLF10, KLF11, KLHDC8A, KLHL35, KLHL4, KLHL5, KRAS, KRCC1, KREMEN1, KREMEN2, KRT19, KRT32, KRT8, KYAT1, L3MBTL1, L3MBTL3, L3MBTL4, LACC1, LAG3, LAMA4, LANCL2, LAPTM5, LARGE1, LARGE2, LARP6, LBH, LCA5, LCAT, LCN1, LCN6, LCP1, LDAF1, LDB3, LDHAL6A, LDLRAD4, LDOC1, LEF1, LEPROT, LGR6, LHFPL2, LHX9, LIMA1, LIMD2, LIN7A, LINGO2, LINGO4, LINS1, LITAF, LIX1, LLGL2, LMBR1L, LMCD1, LMLN, LMO2, LMO3, LNP1, LNPEP, LOC730098, LONRF2, LOX, LOXL1, LOXL3, LPAR1, LPAR3, LPIN3, LPP, LRFN2, LRIG1, LRIG3, LRP1, LRP12, LRP4, LRP6, LRRC17, LRRC23, LRRC32, LRRC4B, LRRC4C, LRRC58, LRRC7, LRRC75B, LRRIQ1, LRRN2, LRRTM1, LSMEM1, LSR, LTB4R, LTBP1, LTBP2, LTBP4, LTBR, LUM, LURAP1L, LYL1, LYN, LYNX1, LYST, LZTFL1, LZTS3, MACROD1, MACROD2, MACROH2A2, MAD2L2, MAFF, MAGEA2B, MAGED4, MAGED4B, MAGI1, MAMDC4, MAML2, MAN1A1, MAN2B2, MAOA, MAP1B, MAP1LC3A, MAP3K10, MAP3K9, MAP4K1, MAP6, MAP7, MAP9, MAPK10, MAPK15, MAPKAPK2, MAPRE2, MARCHF10, MASP2, MAST4, MATN2, MBNL3, MC4R, MCAM, MCF2L2, MCHR1, MCTP1, MCTP2, MCUB, MDH1B, MDK, ME1, MECOM, MED12L, MED21, MEF2A, MEGF11, MEGF6, MEIS2, MELTF, MERTK, MEST, METRNL, MFAP2, MFAP3L, MFAP4, MFGE8, MFNG, MGARP, MGAT3, MGLL, MGP, MGST2, MICAL1, MICAL2, MICALL2, MICB, MIPOL1, MITF, MKNK2, MKRN3, MLKL, MLLT3, MMP14, MMP17, MMP2, MMP24, MMP9, MNS1, MNX1, MOB1B, MOCS1, MORC4, MPDZ, MPZ, MPZL3, MRAP2, MRC2, MRGPRE, MSH5, MSI1, MSMO1, MSRB2, MSX1, MSX2, MT1X, MT2A, MTA1, MTHFSD, MTM1, MTMR12, MTMR7, MTMR8, MTSS1, MVD, MYB, MYBL1, MYCL, MYEOV, MYLK3, MYO10, MYO18A, MYO3B, MYO6, MYO7A, MYOM2, MYORG, MYOT, MYOZ3, MYRIP, MZF1, N4BP2L1, NAALAD2, NABP1, NACC2, NADK2, NAP1L3, NAV1, NBPF3, NCAM2, NCAPD3, NCOA1, NCR3LG1, NCS1, NDC80, NDN, NDP, NDRG4, NECTIN2, NECTIN3, NEFH, NEGR1, NEK1, NEK6, NELL1, NELL2, NES, NET1, NEURL2, NFASC, NFATC2IP, NFIA, NFIL3, NFKBIE, NGFR, NHERF1, NHSL3, NID2, NINJ2, NINL, NKX2-5, NKX3-1, NKX6-1, NLN, NLRC5, NLRP1, NMB, NME1-NME2, NMI, NMNAT1, NMRAL1, NMRK1, NMT2, NMU, NNT, NOA1, NOB1, NOS1AP, NOS3, NOTCH1, NOTCH2, NOTCH3, NOTUM, NOVA1, NPAS4, NPFF, NPPA, NPR1, NPR2, NPTX2, NPTXR, NPY2R, NR2F1, NR4A1, NRARP, NRCAM, NRG3, NRGN, NRIP1, NRL, NRN1, NRP1, NRP2, NRROS, NRSN1, NRXN1, NRXN2, NSG1, NSMF, NT5E, NTRK1, NTRK3, NUAK1, NUAK2, NUDT11, NUDT19, NUDT2, NUDT7, NUPR1, NXN, NXPH1, NXPH2, NYAP1, OAF, ODAM, ODF2L, OGDHL, OLFM2, OLFML2A, OLFML2B, OLFML3, OPRM1, ORAI3, OSCP1, OSTF1, OTOF, OXCT1, OXGR1, OXR1, P4HA1, PAAF1, PABIR2, PABPC4L, PACS1, PACSIN3, PAK1, PAK3, PALD1, PALLD, PAN2, PAQR8, PARP11, PARP8, PARP9, PARVA, PARVB, PATJ, PBLD, PBX1, PBXIP1, PCDH10, PCDH18, PCDH9, PCDHA1, PCDHA5, PCDHAC1, PCDHAC2, PCDHB10, PCDHB11, PCDHB12, PCDHB13, PCDHB15, PCDHB8, PCDHGA1, PCDHGA2, PCDHGA3, PCGF5, PCNX2, PCOLCE, PCSK1, PCSK6, PCYT1B, PDE11A, PDE1C, PDE4C, PDE5A, PDE7B, PDE8A, PDE9A, PDGFA, PDGFD, PDGFRA, PDGFRB, PDGFRL, PDK1, PDLIM1, PDLIM3, PDLIM4, PDLIM5, PDLIM7, PDP2, PDZD2, PDZRN3, PEG10, PEG3, PELI2, PELO, PER3, PEX11B, PEX39, PEX5L, PFKFB2, PFKP, PFN2, PFN4, PGBD5, PGGHG, PGLS, PGPEP1, PHACTR2, PHC1, PHF21B, PHF7, PHLDA1, PHLDA3, PHLDB3, PIANP, PIEZO1, PIK3CB, PIRT, PITPNM2, PITX1, PKHD1, PKP2, PLA2G15, PLA2G6, PLAAT3, PLAU, PLBD1, PLCB4, PLCD1, PLCD3, PLCL1, PLCL2, PLCXD2, PLD1, PLD5, PLEKHA7, PLEKHF1, PLEKHH1, PLIN3, PLK2, PLP2, PLPP6, PLPPR2, PLPPR4, PLPPR5, PLS3, PLSCR1, PLXDC2, PLXNA2, PLXNA4, PLXNB1, PM20D1, PMEPA1, PMFBP1, PMP22, PMVK, PNCK, PNMA2, PNMA8B, PNPLA3, PODXL, POGLUT3, POLN, POLR3G, POMGNT2, POMT1, POP1, POPDC1, POU3F3, POU4F1, PPARA, PPARD, PPARGC1A, PPFIBP1, PPFIBP2, PPL, PPM1E, PPM1L, PPP1R16B, PPP1R3B, PPP1R3C, PPP1R3E, PPP1R3F, PPP2R2C, PRADC1, PRAME, PRCP, PRDM1, PRDM11, PRDM8, PRELID2, PRICKLE2, PRKAA1, PRKACA, PRKAR1B, PRLHR, PROCR, PROKR1, PROX1, PRPF40B, PRR16, PRR22, PRR29, PRR5, PRR5L, PRSS12, PRSS8, PRTG, PSAT1, PSMB8, PTCHD1, PTGER3, PTGES, PTGES3L-AARSD1, PTGFRN, PTGR1, PTGR3, PTGS1, PTK2, PTK7, PTMS, PTN, PTPN21, PTPN6, PTPRE, PTPRF, PTPRJ, PTPRK, PTPRM, PTPRN2, PTPRO, PTPRU, PTRHD1, PURG, PXDN, PYDC2, PYGM, PYGO1, QPCT, RAB11FIP5, RAB20, RAB31, RAB33A, RAB37, RAB38, RAB39B, RAB3IP, RABEP2, RAC2, RAC3, RAD1, RAD52, RADIL, RAI14, RALGDS, RAPGEF2, RAPGEF4, RARRES1, RASA4, RASAL2, RASD2, RASL11B, RASSF3, RASSF7, RASSF8, RAVER2, RB1CC1, RBM3, RBP1, RBPMS, RBPMS2, RD3, REC8, RECK, RECQL5, REEP1, RELL1, RENBP, REPS1, RERG, REST, RETREG1, RFC3, RFLNB, RFTN1, RFX3, RGL1, RGMA, RGP1, RGS17, RGS3, RGS5, RGS8, RHBDD1, RHBDL3, RHOF, RIBC2, RIC1, RIDA, RIMKLB, RIMS1, RIMS2, RIMS4, RIOX2, RIPOR3, RNASEH2A, RNF112, RNF122, RNF150, RNF175, RNF217, RNF32, RNF6, ROM1, RPH3A, RPL12, RPL13, RPL24, RPL34, RPL35, RPL7A, RPP40, RPS3, RPS3A, RPS6KA1, RPS6KA2, RPS6KA4, RRAGC, RSAD2, RTKN2, RTL1, RTN4R, RUFY3, RUSF1, RYR2, S100A3, S1PR1, S1PR2, S1PR3, SAC3D1, SALL4, SAMD10, SAMD13, SAMSN1, SARDH, SATB1, SATB2, SBK1, SCAI, SCARA3, SCARF2, SCG2, SCG5, SCGN, SCHIP1, SCML4, SCN1A, SCN2A, SCN3A, SCN4A, SCN4B, SCN5A, SCP2, SCPEP1, SCRT2, SCUBE1, SCUBE2, SDC1, SDC2, SDC4, SDK1, SDK2, SEC24D, SELENBP1, SELENOM, SEMA4D, SEMA4G, SEMA5B, SEMA6A, SEMA6D, SEMA7A, SEPHS2, SEPSECS, SEPTIN10, SEPTIN4, SERAC1, SERGEF, SERPINE1, SERPINE2, SERPINF1, SESN2, SESTD1, SETBP1, SEZ6L, SGF29, SGIP1, SGK1, SH2B2, SH2D2A, SH2D3C, SH2D5, SH2D6, SH3BGRL2, SH3BGRL3, SH3BP1, SH3BP4, SH3GLB2, SH3KBP1, SH3RF3, SHANK1, SHC2, SHC4, SHD, SHISA3, SHLD3, SHROOM3, SIAE, SIMC1, SINHCAF, SIPA1L2, SIRPA, SIRT4, SIX2, SIX3, SIX4, SKA1, SKA3, SKIL, SLA, SLC12A7, SLC16A14, SLC16A9, SLC18A3, SLC1A3, SLC1A4, SLC22A17, SLC25A27, SLC25A29, SLC25A42, SLC26A11, SLC27A3, SLC27A6, SLC29A4, SLC2A13, SLC32A1, SLC35C1, SLC35D3, SLC35F2, SLC38A11, SLC39A4, SLC40A1, SLC43A2, SLC44A1, SLC45A1, SLC4A3, SLC5A2, SLC5A3, SLC60A1, SLC66A2, SLC67A1, SLC6A15, SLC6A17, SLC6A19, SLC6A2, SLC7A11, SLC7A14, SLC7A2, SLC7A4, SLC7A5, SLC8A1, SLC8A2, SLC9A5, SLC9A7, SLCO3A1, SLCO5A1, SLIT1, SLIT3, SLITRK1, SLITRK5, SLITRK6, SMARCA1, SMCO4, SMIM1, SMIM15, SMIM18, SMO, SMPD3, SMTNL2, SMYD3, SNAI1, SNAI2, SNAP25, SNAP91, SNCA, SNCB, SNCG, SNED1, SNRK, SNX21, SNX22, SNX32, SOAT1, SOCS2, SOCS3, SORCS2, SOSTDC1, SOWAHA, SOWAHC, SOX13, SOX18, SOX4, SOX5, SOX6, SP110, SPACA9, SPAG4, SPARC, SPARCL1, SPART, SPATA18, SPATA20, SPATA46, SPATA6, SPATC1L, SPATS1, SPC24, SPECC1, SPHK1, SPOCK1, SPOCK2, SPOCK3, SPOPL, SPRED1, SPRYD7, SPSB2, SPSB4, SQOR, SRC, SRPK3, SRPX, SRRM4, SRSF12, SSTR2, SSTR5, SSUH2, SSX2IP, ST18, ST3GAL1, ST3GAL6, ST6GAL1, ST6GALNAC5, ST8SIA1, ST8SIA2, STAB1, STAC2, STAP2, STAR, STARD10, STARD13, STARD4, STAT4, STEAP3, STIM2, STK17B, STK32C, STK38L, STMN2, STMN4, STOML1, STON1, STPG1, STRAP, STRIP2, STX1B, STXBP1, SUB1, SULT1C4, SULT4A1, SUMO4, SUV39H1, SYCP2L, SYN2, SYNDIG1, SYNE2, SYNGR3, SYNGR4, SYNM, SYT13, SYT15, SYT16, SYT17, SYT2, SYTL5, TAC3, TAF1C, TAF1D, TAGLN3, TAMALIN, TANC1, TAP1, TAP2, TAS2R13, TAS2R19, TAS2R20, TAS2R30, TBC1D1, TBC1D30, TBC1D32, TBX18, TCAF1, TCEANC, TCF19, TCTA, TEAD2, TEAD3, TEK, TEX15, TEX9, TFAP2B, TFB1M, TFG, TFRC, TGFB1, TGFB3, TGIF2, TGIF2-RAB5IF, TGM2, TH, THBS2, THEM4, THEM6, THEMIS2, THNSL2, THYN1, TIFA, TIGD4, TIGD7, TIMP2, TIMP3, TLCD1, TLCD4, TLL2, TLR4, TM4SF1, TM4SF4, TM7SF3, TMC6, TMC8, TMEFF1, TMEFF2, TMEM117, TMEM119, TMEM123, TMEM130, TMEM132E, TMEM150C, TMEM151B, TMEM169, TMEM170A, TMEM178A, TMEM18, TMEM182, TMEM204, TMEM220, TMEM229A, TMEM229B, TMEM231, TMEM232, TMEM240, TMEM255A, TMEM273, TMEM38A, TMEM45B, TMEM51, TMEM59L, TMEM63C, TMEM80, TMEM88, TMIGD2, TMSB15A, TMT1A, TMTC1, TMTC2, TNC, TNF, TNFAIP2, TNFAIP3, TNFRSF12A, TNFRSF1A, TNFRSF1B, TNFRSF25, TNFRSF9, TNFSF13, TNFSF4, TNNI3, TNNT2, TNS2, TOX, TOX2, TOX3, TP53I13, TP53I3, TP53TG3, TP53TG3B, TP53TG3C, TP53TG3D, TPM2, TPPP3, TPRG1, TPST2, TRAF6, TRIB1, TRIM21, TRIM23, TRIM28, TRIM29, TRIM36, TRIM38, TRIM44, TRIM55, TRIM59, TRIM61, TRIM67, TRIM71, TRIP13, TRMT10B, TRMT2B, TRO, TRPM3, TRPM6, TRPM8, TRPS1, TSC1, TSHZ3, TSPAN11, TSPAN13, TSPAN15, TSPAN18, TSPAN32, TSPAN33, TSPAN4, TSPAN5, TSPAN6, TSPAN7, TSPAN9, TSPOAP1, TTBK1, TTC12, TTC39A, TTC9B, TUBA4A, TUBB4A, TULP3, TUSC1, TUT7, TVP23A, TVP23C, TVP23C-CDRT4, TWIST1, TXNL4A, TXNL4B, TYSND1, UBE2E2, UBE2QL1, UBL3, UGP2, UHRF2, ULBP2, ULK2, UNC13D, UNC5B, UNC93B1, USP18, USP2, USP35, VAMP2, VAMP5, VANGL1, VANGL2, VASH2, VAV2, VCAN, VEGFD, VILL, VIM, VIP, VLDLR, VPS13A, VPS26B, VPS36, VPS37D, VSIG2, VSTM2A, VSTM2L, VSTM4, VSX1, VTCN1, VWA1, VWDE, VWF, WASF3, WDR19, WDR59, WDR86, WDR91, WIPF1, WIPI1, WNT10B, WNT11, WNT3, WNT5B, WNT6, WSCD2, WWC1, WWC2, XK, XYLT2, YOD1, YPEL1, YPEL2, ZACN, ZBED3, ZBTB5, ZBTB7C, ZBTB8A, ZC2HC1C, ZCCHC2, ZDBF2, ZDHHC11, ZDHHC22, ZFP2, ZFP28, ZFP36, ZFPM1, ZHX2, ZIC1, ZIK1, ZMAT4, ZNF100, ZNF135, ZNF136, ZNF180, ZNF19, ZNF208, ZNF232, ZNF239, ZNF256, ZNF257, ZNF266, ZNF28, ZNF285, ZNF329, ZNF334, ZNF347, ZNF385A, ZNF415, ZNF418, ZNF43, ZNF442, ZNF449, ZNF454, ZNF470, ZNF480, ZNF492, ZNF516, ZNF518B, ZNF519, ZNF528, ZNF530, ZNF536, ZNF540, ZNF556, ZNF558, ZNF559, ZNF559-ZNF177, ZNF560, ZNF563, ZNF568, ZNF569, ZNF578, ZNF582, ZNF583, ZNF599, ZNF600, ZNF606, ZNF610, ZNF611, ZNF614, ZNF618, ZNF626, ZNF66, ZNF665, ZNF676, ZNF681, ZNF682, ZNF697, ZNF70, ZNF704, ZNF716, ZNF724, ZNF726, ZNF728, ZNF729, ZNF732, ZNF738, ZNF747, ZNF75A, ZNF783, ZNF793, ZNF829, ZNF85, ZNF850, ZNF853, ZNF879, ZNF880, ZNF891, ZNF90, ZNF99, ZNG1F, ZP3, ZSCAN23, ZSCAN31, ZSWIM6
Column: 42003_2021_2958_MOESM3_ESM.xlsx-DE_in_Cells-Ensembl_ID
Caption: Transcriptomic analyses of SK-N-Be2c-Control and –sgTWIST**1**  Supplementary Data 1

Paper: PMC8755726 (part 1 of 5)
